Paper: PMC7865845
Gene lists read by software from the paper's tables and supplementary files (Rummagene). Names were converted to human gene symbols, whatever the organism studied; row order is not kept.

Column: ijms-22-01301.nxml--Name
Caption: current understanding of the functions of NLRs in IFN responses. For a summary see **Table 1**  Role of Nod-like receptors (NLRs) in interferon responses. The upward arrow indicates inductionNOD1NOD2NLRX1NLRC3NLRC4NLRC5NLRP2NLRP3NLRP4NLRP6NLRP9NLRP11NLRP12NLRP14
Genes (14): NLRC3, NLRC4, NLRC5, NLRP11, NLRP12, NLRP14, NLRP2, NLRP3, NLRP4, NLRP6, NLRP9, NLRX1, NOD1, NOD2
